Paper: PMC12075001
Source: Rummagene, which extracts columns of genes from supplementary tables. Genes are given as human symbols even where the study used another organism, and not in the table's order.

Column: 41388_2025_3323_MOESM3_ESM.docx-0-Antibody
Genes (7): AGO2, ELAVL1, FUS, GAPDH, NFATC2, PCNA, SOCS3

Column: 41388_2025_3323_MOESM3_ESM.docx-1-Name
Genes (17): ABI1, AR, B2M, CDH1, CDH2, DUSP5, ETV6, GAPDH, IRF7, NFATC2, NFKB1, REL, RELA, SENP2, SOCS3, STAT3, TFDP1

Column: 41388_2025_3323_MOESM3_ESM.docx-4-Name
Genes (10): AR, ETV6, IRF7, NFATC2, NFKB1, REL, RELA, SOCS3, STAT3, TFDP1
